Paper: PMC12055510
Gene lists read by software from the paper's tables and supplementary files (Rummagene). Names were converted to human gene symbols, whatever the organism studied; row order is not kept.

Column: jat-32-608.nxml-Supplemental_Table_2-Gene
Genes (16): DNMT1, FGFR1, GAPDH, KLF2, KLF4, NFATC1, PECAM1, SNAI1, SNAI2, TET1, TET2, TET3, TWIST1, TWIST2, ZEB1, ZEB2

Column: jat-32-608.nxml-Supplemental_Table_3-Gene
Genes (7): DNMT1, GAPDH, KLF2, KLF4, TET1, TET2, TET3
